Paper: PMC3783542
Source: Rummagene, which extracts columns of genes from supplementary tables. Genes are given as human symbols even where the study used another organism, and not in the table's order.

Column: v1.xml-Table_I-Proteins
Genes (11): ZFP90, VEZF1, ZBTB7A, EWSR1, RBM28, PSMB1, BLZF1, TAX1BP1, JUN, DDX1, UBB
